Gene lists read by software from the paper's tables and supplementary files (Rummagene). Names were converted to human gene symbols, whatever the organism studied; row order is not kept.

Genes (32): IL17A, HLA-DPA1, KIR3DL3, CD68, KIR2DL3, CTLA4, IL13, CCR8, GZMB, CD3E, KIR3DL2, STAT1, STAT4, KIR2DS4, STIM1, HLA-DQB1, CD2, CCR7, KIR2DL4, STAT5B, CD8B, STAT6, VSIG4, CD79A, LAG3, IL10, IRF5, MS4A4A, IL21, STAT5A, KIR3DL1, HLA-DRA
Column: main.nxml--Description
Caption: (general), B cells, monocytes, TAMs, M1/M2 macrophages, neutrophils, natural killer cells, and dendritic cells (**Table 4**)  The correlation between CALD1 and immune cells in STAD and OV explored by TIMER databaseCorCD8+T cellCD8BT cell (general)CD3ECD2B cellCD79AMonocyteCD115(CSF1R)TAMCD68IL10M1 MacrophageIRF5COX2(PTGS2)M2 MacrophageVSIG4MS4A4ANeutrophilsCD11b (ITGAM)CCR7Natural killer cellKIR2DL3KIR2DL4KIR3DL1KIR3DL2KIR3DL3KIR2DS4Dendritic cellHLA-DQB1HLA-DRAHLA-DPA1BDCA-1(CD1C)BDCA-4(NRP1)CD11c (ITGAX)Th1STAT4STAT1IFN-γ (IFNG)TNF-α (TNF)Th2STAT6STAT5AIL13TfhIL21Th17IL17ATregCCR8STAT5BTGFβ (TGFB1)T cell exhaustionCTLA4LAG3TIM-3 (HAVCR2)GZMB

Paper: PMC8219766
